Paper: PMC5517520 (part 56 of 64)
Source: Rummagene, which extracts columns of genes from supplementary tables. Genes are given as human symbols even where the study used another organism, and not in the table's order.

Column: 41598_2017_5960_MOESM3_ESM.xlsx-Supplementary_Table_3-Unnamed_180
Caption: kinase substrates from PhosphoSitePlus6, we generated high, medium and low stringency consensus motifs for **3**  Supplementary Table 3
Genes (506): BAHD1, FAAH, MRS2, IRAK1, METTL21C, TFEB, ZC3H4, TMEM132A, H2BC1, MIA3, SDK1, FADD, HPS4, HERC2, FAM120AOS, AHNAK2, STARD13, KCNQ4, MYOM1, POU2F1, CA3, ABL1, NACAD, MOV10L1, DTX4, HAPLN2, COL6A5, CCSER1, KIAA0825, GPR62, DUSP16, NCOA4, XYLB, NR3C2, OTOP1, C1orf94, HIF3A, C2CD4D, NSMF, MUC16, GASK1B, MAP2K2, ELF2, UHRF2, SIPA1L3, ZMYM3, MED14, NTNG1, ASPRV1, FAM193B, MUC19, CKMT2, SYNRG, MED13L, ZFC3H1, ELMO3, LUZP1, ZMYND8, PITX2, CYP27B1, NLRP10, CASR, BIRC6, IRS2, VPS13B, FAM47B, TSGA10IP, RAX, TP53I13, B3GNT5, SLC16A1, KIRREL2, OTOG, C19orf81, CABP4, BAG3, DCAF6, CCDC166, GABRA2, C2CD5, CARMIL1, NCKIPSD, ABCF3, RBM25, KIF1B, ZSCAN5A, RFTN2, RRBP1, ARHGEF35, HNRNPA2B1, MYH1, CFAP46, MTCL1, CA2, NAXE, HARS1, KDM4B, MLC1, CCDC117, PKP1, STAT3, BSN, BLTP1, WDFY3, MYRF, PRP4K, ANKRD18B, KNTC1, WDR44, ZDHHC8, FH, SNTB2, RXYLT1, TVP23C, DCK, APRT, MATCAP2, RALGAPB, ARX, OR6J1, AGAP2, ULK1, PPP6R1, ATP8B2, ASXL2, SYVN1, FABP3, PERM1, TRAPPC14, CARMIL3, LLPH, OGA, MAPK14, FOXL1, RPGRIP1L, IFT88, RPRD2, WWC2, CITED4, MYLK3, ARFGEF1, KCNA2, HNRNPD, CHSY3, SUZ12, TIGD2, MAFA, TCF3, DOCK1, CEP192, PALM3, ZNF608, VPS11, CTPS2, CKMT1A, SLC4A7, SON, NOL6, ZNF532, LZTS1, TJP1, PTTG2, AHDC1, SLC25A21, INPP5F, NEO1, LOC102724159, FOXO4, SNCAIP, GJC1, MRM3, ISOC1, RCCD1, FBXO33, PHLDB1, GJA1, PRRC2A, CACNA1S, ANKS6, MKRN1, CTPS1, ADRA1A, RICTOR, TCP11X1, CTAGE4, SH3BP5L, GJB1, MEGF8, PIGR, MVB12A, ALDH18A1, MAP3K12, AMER3, PLEKHA3, CFAP418, BRSK1, CROCC, SCN9A, MCF2L2, RTCB, CSNK1E, PCDHGB6, CAMK1, MAPKAPK5, CHUK, PLXNC1, SASH3, DMXL1, JPH4, ARID1A, DENND1A, ODAD2, ABCB5, ZNF423, SHC2, LRGUK, TRIM3, ARHGAP45, PSMB8, KIF26B, USF3, TULP4, CKB, BSPRY, CHST6, SMG1, ANPEP, RSRC1, SYNE1, RPA1, PADI4, ZCWPW1, PEG10, RAD23A, GJA5, PCNX3, HEATR3, HABP4, CDKL2, SMPDL3A, CKAP5, PNCK, CEP170B, KEAP1, QSOX1, TAS2R60, RBM15B, CIPC, ANKIB1, TCP11X2, ZNF219, JUNB, C20orf144, DTNB, MAP1A, SIRT3, ACIN1, NACA2, PLEKHA4, PRODH2, CEMP1, AGBL5, DDX54, GALNTL5, PALLD, NKX2-3, OSR1, ERMP1, TIGD3, CREBBP, COL6A6, SLA, AJM1, DOCK6, THBS1, MAP2K1, ARHGEF12, ABCG4, SCG5, C2CD3, TCEA3, RGS9BP, CRH, NDC80, TENM3, RESF1, AGBL1, OXCT1, PHRF1, MMP21, MICU3, CCDC71, EP300, HGSNAT, ZC3H6, ZNF831, WWC3, GJA8, LDB3, BFSP1, SRRM5, SDCCAG8, TAS1R2, ARHGEF5, PEG3, FILIP1, SFSWAP, SHANK1, ITGB5, GRIA4, USP24, ZNF787, VSX2, CAMSAP3, CACNA1B, CUL3, CHST5, PDZD2, PDE8A, LSM14B, TTC7A, RFX7, CDX4, PREX2, MAP2K7, NHSL1, SCN1A, WBP2, ITPR3, KCNK10, FAM193A, CCDC148, PWP2, ABCB7, POLR2B, AJUBA, LRRC14, EMILIN1, ATP8B1, PDE1C, ASTN2, SRRM2, SPATA31F1, PDZD8, OGDHL, IPO9, VTCN1, RARG, RFX5, LYG1, ARL6IP4, PAGE4, MCM3AP, MALT1, MRC2, MYO16, TUBGCP6, APLF, TNRC18, CARMIL2, SYN3, SLC25A40, RSRC2, ATP11B, FN3K, ALMS1, KRT78, ACAT1, RSRP1, SP6, GPT2, SNAPC4, FGD1, GAS2L2, PCNX2, TENM4, FBXO41, APC2, RAB11FIP4, LRRC73, MIIP, RNF223, CCDC80, PLEC, SNTA1, ZNF236, KIAA1614, PRDM6, TUT1, DENND2B, WDHD1, DMTF1, TMEM62, ABCB6, CHD3, MACF1, NRP2, HOXA10, SRRM4, CSNK1D, CMIP, FBXL17, NPAS3, TTC16, MAP2K4, RPAIN, ANKFY1, FUT4, TET3, PPP1R12A, CTAGE9, PTPN23, NCOR2, MLLT6, DNAAF5, TMEM44, TEKTL1, HERC1, CCDC97, C3orf80, TRAF6, PCLO, CACNA1A, GARIN3, FIBCD1, OBI1, FAM222A, ARID5A, DENND5B, SRCAP, RBM39, NEFH, CREG2, NPAS4, LSM14A, NPAT, IL19, EXT1, KMT2C, PDZRN4, FRMPD1, PML, DPY19L1, SOX12, HRK, SHC3, GON4L, WBP4, PADI1, NACA, TLE2, ZFPL1, GRIA1, DNHD1, FAM149A, SCMH1, RPUSD1, TSC2, NDUFAF1, HOXD13, PLTP, HIVEP3, LARP4B, HNF4G, CCNL2, STK38L, PTTG1, MAML3, SH3RF1, KMT2D, OPN4, BAHCC1, KCTD11, CTAGE8, STK38, PPARGC1A, RNF169, CUL7, C1orf122, GET3, LRPAP1, METTL13, MAP2, TNKS, ARFGEF2, ANKRD18A, PNPLA1, SEM1, ATG4C, CCDC9B, DST, TIMMDC1, ABCB8, MAP3K1, OTUD4, SCN2A, SALL3, SH3GL2, PLEKHG3, FNDC1, UGDH, KRT36, MEIS1, RBPMS2, PHKA2, MUC21

Column: 41598_2017_5960_MOESM3_ESM.xlsx-Supplementary_Table_3-Unnamed_182
Caption: kinase substrates from PhosphoSitePlus6, we generated high, medium and low stringency consensus motifs for **3**  Supplementary Table 3
Genes (5): RIPK4, TBC1D4, RCAN3, RCAN1, MAP2K3

Column: 41598_2017_5960_MOESM3_ESM.xlsx-Supplementary_Table_3-Unnamed_183
Caption: kinase substrates from PhosphoSitePlus6, we generated high, medium and low stringency consensus motifs for **3**  Supplementary Table 3
Genes (7): MAPK8, MAP3K6, MAPK14, MAPK9, MAPK10, MAP3K5, MAP3K15

Column: 41598_2017_5960_MOESM3_ESM.xlsx-Supplementary_Table_3-Unnamed_184
Caption: kinase substrates from PhosphoSitePlus6, we generated high, medium and low stringency consensus motifs for **3**  Supplementary Table 3
Genes (1600): AURKC, XPOT, MINDY2, TRAK2, SYNGAP1, DIAPH2, PLA2G4B, ITGA6, SLC16A13, VPS54, STK31, DEK, SCN4B, RPS12, BTBD8, DCC, AACS, CRYL1, PCDHGA6, LMTK1, CDC25A, ENTREP2, HMMR, SAFB2, KATNIP, MAD1L1, C6, SHANK3, DCLK2, CACNA1G, RBFA, ACAP3, NECAB2, DDIT4L, CTAGE15, ICA1L, MAPK15, ANKRD36, RASGEF1C, CCDC6, SMARCAL1, SNRNP200, MAP3K5, YEATS2, H1-6, NFX1, ENAH, EYS, SENP1, SMTN, TOX3, MED23, FMNL1, CUL4A, TTLL5, RFC1, SP2, MRC1, LZTS3, UPK3B, ZNF142, EHBP1L1, PCF11, PLEKHM1, PANK3, ITPR1, RBBP8, NAV3, EMILIN1, OPN1SW, WDR75, NFATC4, DCHS1, ZEB2, CHD8, DNAAF3, ATP6V1C1, OR4E1, UBR4, CACNA1H, MAP3K19, NID2, IQGAP3, UBASH3A, TSPOAP1, SAG, PHEX, MICAL3, LMNB1, ATP2C1, RPN2, ZNF425, LRRCC1, WASL, THAP12, CPXM2, PCDHB11, OR4K1, RING1, CCDC88B, FANCD2, DPH2, VPS36, NANS, DGCR8, ABCC12, HASPIN, GRM2, SRSF2, HMGXB4, DEDD, SCG3, DDX55, CLSPN, LTN1, CWH43, SEC63, EPG5, IRS2, PLEKHA4, CNTNAP2, OR7D4, LNPEP, JADE2, ZNF536, FAM117A, ACOT11, CENPQ, SFPQ, EVC2, CNTNAP4, FGF3, ADGRF5, DAXX, RIOK3, TSC2, EIF4G3, USP43, PROSER3, CTAGE9, ANK3, NLGN3, PNPLA1, LTBP3, TENM4, VPS53, TMC8, NLRC3, PROSER1, CSMD1, PCDHGA12, GBP7, ITGAM, CHD1L, SLC15A3, FAM234B, INVS, TRIB2, NAALADL1, RYR1, USP24, MASP2, OTOL1, SNAP47, CATSPER1, GPR15, SYT15, SERINC5, KDM2A, RSL1D1, KIAA0586, CEP135, CTAGE8, DCUN1D2, PCDHGA2, BLTP3A, GOLGA4, PSD2, IGDCC4, MTMR8, ERICH2, DGKQ, ARHGAP32, JMJD1C, HECTD4, PRR23C, SMTNL2, OMD, RAI1, STRC, PTGR2, TECPR2, WNK4, SHOC1, HEATR4, MUC20, CEP170, DFFA, KRT36, CCDC85A, GLIS3, CCDC40, TRAK1, MTBP, SH3D19, ASCL1, FETUB, KIF4A, ADGRL3, AXIN1, CHRM1, FAT1, GON4L, PRMT2IP, MYCBP2, INO80B, HERC6, FNDC1, ARHGAP26, PIK3AP1, CUL9, SETSIP, TPGS2, SPATA31E1, PKN3, GPR151, SH2D5, PRKAB1, CEP131, FREM1, TSHZ3, TXLNA, CUTA, CNOT1, SCNN1A, MTAP, ACKR2, LILRB3, HIF1A, ANKFY1, KLHL29, SPAG9, PCDHB10, CHD1, MUC17, PHOX2B, MUC5AC, AGPS, DNAJA2, ADHFE1, MOB3B, ADGB, EIF4ENIF1, ADAMTS7, CILP2, RTTN, STK38L, DMP1, KAT6B, CC2D1B, NFE2, PPFIA1, SCAF4, TDRD6, TTYH3, FNDC7, C6orf132, SERINC3, SMPDL3A, COG2, GPRIN3, KALRN, RPAP1, SYNE2, AMTN, PROCA1, CAPN15, TP53BP2, TPGS1, PLXNA1, MTERF1, VSIG4, PARD3, GOT1L1, OTX1, MAP2, SERPINB11, PCDHGB6, KIAA1549, ZFHX2, ARHGAP9, PCDHGA1, CYP4A11, PRR14L, PSMB2, SLC36A3, SYNGR1, THUMPD3, SYN3, GORASP2, SLC25A13, TSLIG3A, CAMSAP1, ANKS1A, PPRC1, GFI1, ELMOD3, FER1L5, RASGRP4, MUC3B, SIK2, TOX2, FASN, DDX24, TRMT1L, FRY, FAM13B, POMGNT1, NPAT, UBAP1L, CCDC177, MIEF2, ARHGEF12, DOLPP1, COPB1, NPR2, HHATL, NRIP1, STK38, ELL2, TRIM17, SORCS3, MAST4, PCDHA9, DNAAF5, ATP6V1C2, DENND2B, NR4A2, CARD11, KRT24, ENPP1, POLE, FGA, HPS1, ST3GAL5, UNC79, INPP5D, WDR49, TLX2, OMG, CASKIN2, MCHR1, LRRC45, ATG9B, MTR, PNPLA2, NPIPB6, NIPBL, ABCA6, ADGRG3, NOTCH1, TTC3, PRUNE2, BCORL1, PHLDB1, LAMTOR2, SAYSD1, ICMT, FAAP100, ABCB10, RNF26, RRP9, CFAP36, PABPC1, CTAGE6, PRRC2C, PTEN, RASA4, BIRC6, IMP3, MIA3, MEIKIN, CLEC18C, TUBGCP2, NSUN5, SPHKAP, ZNF512B, BEND2, G6PC1, RERE, MUC21, SH3RF3, ITFG2, FBF1, MYH7B, USP33, CD1B, ARHGAP21, PITPNC1, PCNX3, MPP3, SHROOM4, KNTC1, MAPK8IP2, TRPS1, PABPC3, ARHGAP20, MPHOSPH9, DDX59, C19orf73, FANCL, SLAMF1, MAP7D3, RC3H2, PIK3C2G, CNOT4, POM121C, CCDC18, IGSF9B, CDH5, APBA2, CHIA, NEURL1B, AGAP4, ZNF687, EIF3CL, SIPA1L2, PUS7, SCYL1, GTSF1, SEC14L4, PCDHGA9, CDSN, GLB1, MKRN2, ARMC5, PER3, NHS, TEX14, CDH23, ABCA5, HSP90B1, DOP1A, ADM2, SPARCL1, PCDHB7, SOWAHD, POU2F1, GDPD5, VCAN, SREBF2, DSG2, STAB2, SBF2, PTPN13, NKPD1, LRRC43, GNPDA2, MYOM2, PCDHB8, SLC5A6, MET, NINL, NCCRP1, ANKRD18B, GAB3, RASA4B, PDPK1, SMC6, ZZEF1, TXNDC2, MYO1B, SELENOI, GRM3, ATP4A, NRG1, RNF135, IQCH, OR4K14, EBLN1, PRR12, SSU72, GPR150, CEP295NL, SPAG11A, PTX3, IRS1, SLC34A2, AHR, CWC25, DPRX, SWAP70, VSX2, CREBBP, DIDO1, KDSR, CIT, CNTNAP3B, LTB, CHCT1, ZSWIM4, PRAME, HECTD1, TRERF1, INHBC, NSD1, SIX1, SLC37A1, TGFBRAP1, DNAH1, AKNAD1, DOCK6, FGD1, SKIC8, LILRA6, SFSWAP, ZNF446, MAN2B2, PLAC9, LARP1, MED12L, MYO1C, FRMPD4, AOX1, TET1, KCNH1, SPESP1, NGDN, ZNF777, STAM2, OBSCN, HBZ, NXPE4, C1orf35, DSC1, UPK2, HS3ST3A1, TINAG, SPTBN5, SATB2, HCFC1, SMC2, AGFG2, LCN9, BMP2K, NPR1, WDR17, DISP1, HAX1, VWA5B1, BRPF3, TRIOBP, FTSJ1, DMRTA2, SORCS2, BABAM1, HTR1B, NCKAP1, MAMLD1, LYPLA2, DUSP10, ULK3, NOX5, PARPBP, FAT3, PCDHGB5, TEX55, SVIL, ATP8A2, IRF2BPL, LZTS1, SEZ6L, TNXB, WIZ, NSDHL, TNS3, GNPDA1, JUND, ABCC3, NBEAL2, SNAPC4, MAP3K15, STIM1, AVPR1B, PCDHB6, TIAM1, LAMP2, MALT1, ADRA1B, PCDHB9, MAB21L2, BACH1, ZNF469, COG3, ACOT1, ZNF518B, PCDHA2, MAP3K10, RXRG, CEP152, CLSTN3, SYNPO2L, NLRP14, PCDHB3, CLIP4, PTPRM, DLG5, TRPM6, APBB1, ADK, CCDC28B, PCNT, TRIP11, MAP1A, UTRN, ZC3H3, KDM5B, ATP6V0A2, TCP11L1, PCDHGC3, DIAPH3, SLC44A1, ITIH2, IWS1, AKNA, GSTM1, ZNF775, NCK2, UBR5, NUP133, THADA, GPR19, SV2B, PKN1, FBXO17, DGAT2L6, MASTL, IP6K2, PCNX1, FES, LRRC39, APOB, SENP6, SERPINA11, CDH24, CAMP, DDX10, KCNN4, SLC45A1, HADHA, CCR9, PTGES2, ANKRD26, PNN, PRSS53, NCOR2, MIDEAS, INTS8, NOMO2, LRRC9, PHF20, MADCAM1, KRT40, RIMBP3B, ESR1, RPAP3, PAK6, CEP126, CCDC80, ATF6B, GHRHR, FAM193A, GGN, ROCK2, CTNNA3, RBBP8NL, NUP188, SALL2, TASOR2, XYLT1, DIO3, MARCKS, GABRP, NHSL3, NUP35, CATSPERD, POLR2A, AHRR, CDH3, HERPUD2, POM121, TRIM16, RHOT2, KAT6A, FAM135B, PSMD1, NPIPB9, KLHL7, DNAH17, PLEKHD1, F8, JAK1, GPATCH1, TRA, IGSF3, STAU2, SPTA1, BGN, GPR65, SGIP1, TECTA, HMBS, HIVEP1, SUSD4, OR6A2, RANBP9, NUP210, METTL3, SPINDOC, NPIPB4, EFCAB13, CDC42BPA, RMND5A, OTOF, IVNS1ABP, TOM1L2, SVEP1, TNRC18, RIPPLY1, PRKAG3, KCNC3, GLB1L, AUP1, RIF1, SMIM20, NADK, MED15, MAPK4, SLC6A17, NPIPB15, DBF4, ENSA, NPAP1, MBOAT7, POFUT4, RALGAPB, VWDE, UTP11, ZNF573, EPHA7, USP45, RASGRP3, AFG2A, IQGAP2, DST, GSTO1, FCGBP, PCARE, TUFM, KRTAP12-4, PAK5, TRIM14, AKAP13, LTC4S, SPATA21, AMELY, TRIM46, BTBD1, COQ10B, OR4K13, MIA2, VPS11, KDM4E, PLS1, EXT2, BLTP2, CHAMP1, NEURL4, EVL, TUT4, SLC26A8, PREX2, PCDHGB1, TCOF1, STK17B, TET3, ANKRD34A, DPYSL2, TOGARAM1, ABCG1, SF3A1, NLRP8, C2CD4D, KIAA2012, PER2, MYOM3, CYP2C19, NFKB1, TRIP6, ANKRD50, HOXA9, PRDM13, DHX9, PHF8, CSF3R, ANAPC2, ELK3, ZNRF3, URB2, WWC1, EHMT2, PCDHB16, SCRIB, ZNF385C, ABCA13, RNF180, PCDHAC1, TAGAP, MTMR3, HIPK1, RBMS2, HRH4, TEX264, PCLO, RAB20, PXN, SLAIN2, RCN3, ATMIN, LBR, DGKD, AMT, ZNF598, FKBP8, ITIH5, NRDE2, ZNF362, PAK4, MED12, WDHD1, FAT2, DOK3, ZNF16, ZER1, RBBP6, MMP26, PHLDB2, INPP5A, MED1, PRKX, L3MBTL1, SERPINA2, SOHLH2, OSBPL8, LOC100653049, HYCC1, MOV10, TTLL6, PAMR1, ADAM17, HID1, BAHD1, PEX5L, PCDHA12, TCTN3, GSTM5, DEMA1, BCL9L, TGM4, POLQ, CRISPLD2, TTC9, CCDC110, ACSF2, PLEKHG1, TTC8, PCDHA4, MAP4K1, CHD3, CHRM5, DAG1, USF3, LILRA4, NAIP, OFD1, KLHL24, CBLC, CUZD1, TRRAP, WASHC2C, IDO2, ZNF668, C19orf44, ZFYVE26, LYPD5, STOML3, CARMIL3, LRRC30, MICALL1, EIF3C, DLK1, WNK2, DDX60, TERF2IP, ALDH16A1, KLRG1, SNAI1, PCDH15, USP8, AP4E1, SFMBT2, DPP10, ULK2, MAP6, RNF157, CYP2C9, NUDT19, CEP55, TSHZ1, DOCK8, TSC22D2, TICRR, DAB1, LRFN4, PRKCE, DUS3L, ALX4, SUPT16H, PCDH7, ID1, SPHK2, VPS13A, AKAP9, CDC25B, TC2N, DOT1L, KRT33A, MAMSTR, PARP12, CSE1L, XIRP2, MYO15A, KDM1B, MTOR, CBARP, MYADM, EPHA4, SECISBP2L, CARD14, HS3ST4, ASB2, HIRIP3, OR4N5, HDAC6, ANKRD36C, DACH1, DYNC1H1, MAP3K6, LRRC8B, ARID4B, PRKAB2, HSD17B4, CAMSAP2, MUC19, RGS22, KANK2, RGS7, MLH1, ERC2, MDN1, MAP3K1, ARHGEF18, BICRA, NCAPD2, MAP4, LOXL3, MAGEA11, ZBTB44, SRF, CCDC22, LRRFIP1, LATS1, USH1G, PCDHGB7, KLK3, KBTBD13, KLK2, CASQ2, ARHGAP33, NEB, SOX4, INAVA, CUL4B, ACSL3, PDE4B, HBEGF, FAM163A, SHTN1, MNMIP1, ZNF611, SPRED3, RAPH1, TP53, B3GNT8, CNOT2, ANKRD60, RDH5, LSM14B, HPSE2, CREB3L1, STEAP3, LRRC3B, HEATR6, KRT27, STAC2, TBC1D10B, ZFHX3, INF2, TRMT5, NPIPA1, CCDC27, KMT2D, MUS81, KRT34, KLF7, UGGT2, ZNF541, SLCO4C1, RHBDF2, PHF21B, ALDH4A1, DNM2, WNK1, SH2D1A, SARDH, SMG1, CSRNP2, C1orf141, PITPNM2, GPR34, NPIPB8, GPR62, CLEC18B, DENND1B, CNGB1, ZCCHC9, BCL3, SLAIN1, SLC7A5, UBE2B, SALL3, SNX14, ZNF292, TSC22D4, BAHCC1, TMPRSS5, IER3, SAAL1, NEU4, RIMBP3C, EHD4, CDCA8, ZNF646, PDP1, SLCO5A1, SIN3B, NYAP2, ADGRV1, PDGFRL, RPS6KB2, KIAA0408, MTPAP, ABHD12B, SMC1A, SACK1B, MACF1, EBI3, RPS6KC1, LRIT2, GLI1, FNBP1L, RIN2, NUP205, XDH, MUC5B, TRAPPC6A, MPDZ, MSRB3, LHX2, BCLAF1, COL5A3, LAMA1, FARP2, OGFR, CDR2, TBC1D32, DPEP3, VARS2, CROT, CTR9, SF3A3, ABHD2, MAP3K12, AKAP12, GSTM3, SHROOM2, FLYWCH2, PTPN22, PFKFB2, LMX1B, JMY, IRS4, DLX3, NRL, FZD1, SLC22A16, AADACL4, PKDREJ, KIF19, EN1, HS3ST6, BCL6, SERINC1, MLH3, RFX6, TMEM132A, WNT10A, ERCC6L2, FSHR, STON2, RIOX1, ZFP36L2, BAIAP2L1, DCUN1D1, NUFIP1, BTLA, RAD54L2, PLEKHN1, MILR1, MYO18B, UBR2, ZXDB, ZCCHC14, TFE3, SAP25, TMEM139, RPL13, PXYLP1, LARP4B, ADH7, SMAD2, SDK1, CSPG4, MUC3A, NEXMIF, PCDHGC4, ZFPM1, POLI, NPLOC4, HBA1, SP7, KIRREL1, GARIN5B, MYLK3, HDAC7, PHLPP1, UTP3, PPP1R13B, TENM3, CRACDL, SOBP, DNAJB6, SPI1, SHPRH, FAM131A, STKLD1, MUC4, HSPB3, NUP214, FAM171A2, C1orf56, ATRX, GAS2L1, MAPK8IP3, HERC1, GPX6, TLR4, CEP295, IFT172, CRACD, BAAT, AAK1, CHST2, HS3ST3B1, NECAB3, TIMM9, CEBPA, KRT28, GK2, TNS1, DBR1, THRB, FAT4, SMC3, CNNM3, PSD4, PCDHGA4, ASH1L, NCAPG2, SLC12A6, RFX5, SLC9C2, NKX3-2, FER, SPATA31G1, SPATA18, FDXACB1, DRD3, EPB41L4A, SREBF1, SCYL3, ANKRD33B, NLRP5, AGAP5, APTX, NYNRIN, ZNF600, CCDC166, HAUS8, TPRN, DAGLB, GTF2F1, FBXO27, SBF1, ABCC8, INCENP, TRAPPC12, CCDC142, CIMIP2C, L1TD1, TRIM69, PRMT3, CEP164, TDRD9, PCDHB4, TBP, PCGF5, PDE3A, EML6, SRGAP1, LRRC57, TFCP2, CFAP65, SLITRK2, ARHGAP44, ZNF75D, HSD17B6, PCDHB5, ESAM, MED24, KIF5B, MUC16, CACNA1F, RBM44, RDH16, AGAP6, AP3B1, MMS19, CSNK1E, PDZD2, TMEM278, SRRM1, ACOD1, RIMBP3, DNMBP, CNTNAP3, SKIC3, CACNA1E, ANAPC1, GLI2, CLASRP, POMT2, CELSR1, GTF2IRD1, PMEPA1, PKD1, DISP3, LRWD1, NDUFS1, PIK3C2A, GAREM2, ABCC1, DIP2C, TBX15, COL6A5, GATA6, SATB1, PCDHGB4, ATF6, PUM2, RNF17, CCDC120, ATG3, CHD5, DEFB127, GREB1, ESYT3, MPP2, TMEM131, MYO15B, ARHGEF2, BRD3, RNF10, SLC35E2B, DCAF4, ASNSD1, BID, TAOK2, PLEKHH1, JSRP1, WT1, PTPRG, ECD, SOWAHA, TDRD12, P2RX6, PRRT3, SRA1, KIF1A, PGM2L1, PCDHGB2, SYCP1, PUM1, FNIP1, ARL6, RANBP2, CPAP, EBF4, AIRE, CCDC88C, CNBD1, NAAA, ALPK3, FAM81A, SEMA3B, PANK1, GSTO2, GRHL2, NGLY1, SMIM26, HOXB5, KCNJ14, QSER1, FAM117B, KCNG4, PTPRJ, AMER1, SPG11, DCAF8L2, DYNC2H1, DIABLO, GDPD2, USP10, TMEM236, UGT2A3, SIGLEC11, RIC1, RLN1, CTTNBP2, PCDHB14, KCTD8, DMXL2, DNAH14, PDE4C, SMG8, RNF207, IRX3, SOX8, NCOR1, DCAF10, EGF, SFR1, TERB1, SRRM2, HDGFL2, INPP5J, TRMT44, SIX5, LRRK1, ESYT1, ZDHHC3, GOT2, SLC34A3, SMARCC2, CSRNP1, PSMD3, ZNF750, PCDHGA8, NPIPB7, UCKL1, KRT25, PDE4A, CTAGE4, GAPVD1, CELSR2, NUP153, OPN3, PAPPA, KRT31, USP2, TMEM43, FGD6, KNDC1, ARHGAP29, FBXW2, HSD17B12, SAMD15, APBB1IP, CLDN20, OAS3, TBX5, MPRIP, CYB5D2, ARFGAP3, FOCAD, ANK2, RRAD, ZNF644, PCDHAC2, RADIL, GSTM4, ZNF207, PPP6R3, CD58, VWCE, DELE1, OR4E2, CDKL5, MORC3, NOMO3, AURKB, LDLRAD2, IDS, MSL3, ADCY6, MT-ND2, NOMO1, CMSS1, JAM3, PLEKHG5, GK, PHF12, RBM15, LIG1, EVI5, LAMA5, OAS1, RP1, NEDD4, TTC39C, ROBO4, TTC5, HMGB4, INTU, LSG1, ERV3-1, SLC13A3, RNF111, SOX7, TMED3, ADGRG1, PROB1, SPTBN1, TRAPPC8, WDR25, KLRG2, SEZ6, CAPN12, ABCC11, PARD3B, PTPN18, PCSK1, PRAG1, KCNG2, PTGFR, MYH15, SH3PXD2B, DNHD1, SYDE2, EXPH5, GOLM1, PCDHA1, ALPK2, LEMD3, ANKRD36B, PCDHA13, GSDMD, PCGF2, VN1R1, CEP192, UBAP2, MTDH, HTT, SRCAP, TTN, DYNC1I1, REM2, PDE1A, SEC14L3, PANK4, KLHL6, MCM2, PLEKHH3, KIF1B, SHB, HPS5, PRR11, TRIL, ADCY3, XPO7, PLK4, UBE2A, FHAD1, KIF27, AGAP9, CACYBP, BRCA1, DHX58, ADAMTS18, COPE, DNAH6, CBLB, BDP1, SH2D3C, PSRC1, SMAD9, CABLES2, DDHD1, ATP1A4, PNMA5, SETD5, PKHD1, PLEKHA7, DNAH10, PPP1R12B, FAF1, E2F8, SPATC1L, PPP1R12C, CLEC18A, IL1RN, ULK4, ARHGEF37, IRGM, PKD2, GRAMD4, PLCD3, SGSM3, LHX9, RPRD2, NKD2, RAB44, ACAN, JAKMIP1, NR5A2, AFF2, RBM5, PKP4, KBTBD3, CENPF, ELF4, SWT1, SLITRK6, LAMB1, USP36, E2F2, HIVEP3, CEP170B, CPEB2, C3orf18, OR4Q3, MAST3, TRPC5, NPIPB11, PLPP1, MYRF, DOCK7, ATP2C2, PHC1, GABRG1, HTR7, RTL9, TTLL13, DMD, PBRM1, HEG1, OTUD7A, CRAMP1, MUC13, SURF6

Column: 41598_2017_5960_MOESM3_ESM.xlsx-Supplementary_Table_3-Unnamed_186
Caption: kinase substrates from PhosphoSitePlus6, we generated high, medium and low stringency consensus motifs for **3**  Supplementary Table 3
Genes (67): PTEN, TANC2, NR3C2, PRODH2, IGSF9B, ZNF445, GTF2I, ZNF557, CAV2, KIF3B, MET, GIGYF1, KCNU1, ZNF474, ZNF334, TLN2, KNL1, ETS2, ZNF268, ADCY5, MTERF2, SHC1, SYNE1, PHLDB2, MUC16, ARHGAP32, NFIA, SPON1, FCRLB, ERLEC1, PRDM1, HSPG2, GAB2, LCMT2, TESMIN, ERVH48-1, KMT2B, ZNF366, TGM3, RMDN1, ZBTB48, WNT2B, UTRN, SH3BP2, ZBTB1, GPR107, CUZD1, SPAG17, GAB1, ZNF567, CAPG, IK, FUNDC1, STXBP5, TET1, SLC35F1, SAMHD1, OR2W1, PMS1, PLCL2, FGA, PDE2A, F5, RBM27, BICD1, SYDE1, MYOG

Column: 41598_2017_5960_MOESM3_ESM.xlsx-Supplementary_Table_3-Unnamed_189
Caption: kinase substrates from PhosphoSitePlus6, we generated high, medium and low stringency consensus motifs for **3**  Supplementary Table 3
Genes (26): MAPK14, FBXO47, PAK5, SON, MAP2K3, TOR4A, CDIP1, ADCY1, FAT1, PAK6, PAK4, SASH1, HSF4, MAPK12, TTN, ABCB6, RNF111, ALPK3, PCDHGA2, MAP2K6, BLNK, MAPK13, RUSC2, GRIA3, FGD2, GRIA4

Column: 41598_2017_5960_MOESM3_ESM.xlsx-Supplementary_Table_3-Unnamed_190
Caption: kinase substrates from PhosphoSitePlus6, we generated high, medium and low stringency consensus motifs for **3**  Supplementary Table 3
Genes (5): MAPK10, MAPK8, RNF20, FADD, MAPK9

Column: 41598_2017_5960_MOESM3_ESM.xlsx-Supplementary_Table_3-Unnamed_191
Caption: kinase substrates from PhosphoSitePlus6, we generated high, medium and low stringency consensus motifs for **3**  Supplementary Table 3
Genes (67): RAPGEF6, PIGZ, ULK4, HSPG2, SREK1, PRCC, FGD4, SFMBT1, GORASP1, NUTM1, ATXN7, BCL3, KIF26B, TRPS1, NOL4L, CHAF1A, JARID2, EVI5, SLC22A31, NLRP5, PRDM2, SSBP3, SH3PXD2B, FRAS1, CASKIN1, PDZD2, BMI1, TCF3, NES, SRRM2, SIX2, AGAP2, EIF4ENIF1, NAV3, ZNF581, ASPDH, NKX6-1, ERVMER34-1, NUMA1, SRCAP, TRIM28, SETD5, GBF1, TOPORS, SLC7A4, ARHGAP44, PPP1R26, ZNF532, NUP43, BAHD1, TDRD5, ZGLP1, SATB2, TAGAP, SMTN, CEP68, MAMLD1, KCNB2, ABCA2, TGFB1I1, AP3B2, DYRK2, MEX3D, ZC3H18, C6orf136, COMMD3-BMI1, NDEL1

Column: 41598_2017_5960_MOESM3_ESM.xlsx-Supplementary_Table_3-Unnamed_192
Caption: kinase substrates from PhosphoSitePlus6, we generated high, medium and low stringency consensus motifs for **3**  Supplementary Table 3
Genes (25): FAM174A, MICAL3, MYO5A, MAP2K6, HS6ST2, SRP14, USH2A, PRKAA2, SEPHS1, SLC1A7, CORO2A, MAP2K4, LAMA4, PRKAA1, MAP3K11, VPS51, FLNB, PIN1, MTO1, MAP2K3, NWD2, BEST1, KIF2A, FZD3, PDS5B

Column: 41598_2017_5960_MOESM3_ESM.xlsx-Supplementary_Table_3-Unnamed_193
Caption: kinase substrates from PhosphoSitePlus6, we generated high, medium and low stringency consensus motifs for **3**  Supplementary Table 3
Genes (725): LRIG3, KRT17, FLG2, SRGAP2, APOL6, DYRK1B, KRTAP13-1, GIPC1, HMCN2, LNPEP, POM121C, KRT73, TFDP3, ZSWIM6, SLC23A1, CACNG8, PTGDR2, MLLT3, CDSN, CHIC1, RB1CC1, GPR161, LRIF1, WNK1, NSMCE4A, TSC1, TANC1, PTH1R, UBE2E1, CYTIP, ERC1, DLG2, MED1, FAM193B, PKP4, SCPEP1, NOLC1, MED26, CD72, SRRM5, MESP1, KRT2, SCAF4, SLC23A2, SHC2, ECM2, NRG2, SLC7A6OS, BAHCC1, PRMT5, SCAF1, CHD9, EIF4G3, PHLDB1, ROBO4, ZC3H4, UBQLN4, CNOT3, LUC7L2, ZAN, TRA2B, CHN2, SPRED3, ITGA2, MCM5, ZCCHC10, CTTNBP2NL, CNTNAP5, KRT10, FRMD4A, KBTBD7, DIXDC1, FAM53B, C8orf48, DCLK1, MUC21, BAZ2B, SBF2, SNX30, ACIN1, MAMDC4, EIF4E, LBR, PRPF39, FAM133A, FOXD2, CROCC2, TOPORS, HASPIN, ZBTB22, DMRT1, SON, DSP, SRSF8, ANK3, TRO, LRP1, PPM1E, RBM26, IL17A, SYBU, SOX4, CDKN2AIP, SLC16A10, FNBP4, FLG, HUWE1, PCNX3, MSANTD1, YY1, SERTAD4, EMC4, SALL1, MBTPS1, NKAP, MUC16, TMEM184A, FAM133B, SKIDA1, PRR36, PLAA, ANKS1A, FNIP2, PLEC, COL17A1, NR1D1, MEX3C, PDZD7, CCSER1, ZFP36, TMEM163, VPS13D, SRRM4, OSBPL10, HSPA13, SSRP1, IRF9, CCDC60, TRA2A, BCL6B, SPEN, THRAP3, KRT76, SNPH, ANO8, UNC80, TNRC18, PROSER2, MAST2, DDX5, RBM15, DMKN, PHF20, NCOR2, CEBPB, ZC3H3, INTS1, CRYBB2, KLHL1, LCK, LSM14B, EHBP1L1, TTBK1, SBF1, H2AB1, PIP5K1C, SPRY2, ATXN7L1, KNCN, DEPDC5, TMIGD3, MAPK8IP2, PPP1R13L, PLIN2, CFAP20DC, CCNL1, SUPT20H, PNN, SP1, SGPL1, KCND1, NKX6-1, INA, SRSF2, SRRM1, SH3RF2, MTSS2, CEP170B, USP36, SYNPO2, DENND4C, ATP8B4, CFAP97, SEZ6L, KDM6B, PARP2, MIDN, PPDPF, ASPH, RIPK4, RBMXL3, MARVELD3, RALGDS, POU6F2, POMC, NOL4, LCA5, CUL4B, TNFSF14, ALK, MAST1, POU4F2, SULF1, HNRNPA0, KRT71, PPP1R12A, VGLL3, CDK13, RAI1, AGAP1, RING1, HOXD13, MESP2, OBSCN, PITPNM1, ING3, SRSF11, HHIPL1, SACK1H, SRSF1, AHCTF1, MKRN1, ARHGAP28, DGAT1, KIF24, JPT1, ROBO1, TSHZ3, CBX2, DHX9, FBXL7, BHLHE22, PRRC2A, CLASRP, ADAMTS9, GOLGA5, SYN2, EDC4, STARD9, ZFYVE9, PHF13, U2SURP, CD101, CHD1, KLF6, RANBP10, CAMTA1, RFX1, EN1, PCDH12, LZTS2, FKRP, DCLK2, MAP3K1, GRK1, KLF13, GIGYF2, CCDC39, FREM2, STK11IP, TBX3, APOBR, KRT18, CIRSR, MEIOC, SNAPC4, CLMP, MUC19, C7, KDM2A, DYRK1A, ADGRB1, KRT9, FXR2, SREK1, ZSWIM8, H2AB2, CEP85L, COL18A1, USP54, UBR5, ENTREP3, RAB41, MCC, GOLGA7B, VCF1, UBQLN1, SMARCA2, JAM2, PRDM2, DLG1, AFG2B, STON1, SRSF7, SHE, SLC25A1, ADRM1, PCSK1, PER1, CHD8, ULK1, DHX57, NBEA, HOXA2, ADAMTS12, MEX3B, NAP1L3, EOMES, CKAP4, AIG1, SLC9B1, ZIC2, RNF126, SP8, CTTNBP2, NLRC4, LUC7L, YY2, WWC1, SP4, BRD2, CCDC88A, KRT6C, ZNF865, PKN1, DVL2, RLIM, NPR2, NKTR, SKI, TWIST1, OLIG2, NKAPL, DISP2, SMTN, CHRD, KCTD8, PHF8, CUX2, AEBP2, AAK1, BCL2L11, SYTL5, TBC1D1, TAF1C, RPTOR, DNAJB2, YLPM1, PRG4, POLN, HRNR, MYLK, MYCT1, HEG1, SIPA1L1, NECAB3, MAP3K21, SRF, CDC25A, PCLO, RASSF1, POM121, NEB, CHERP, CASR, KRT6B, TICRR, ZDHHC18, TATDN2, HSPB7, PCNX2, SRRM2, CEP162, CFAP74, KBTBD6, DMRT3, SLC24A1, TTC39A, NSMF, JCAD, MCTP1, DHTKD1, JMJD6, MLLT6, PNPLA8, PPRC1, HIPK2, MUC3B, OLIG1, DDX17, MTCL1, MTCL3, PLEKHG2, SLC16A11, KRT79, RTKN, COP1, MN1, NRCAM, DDX23, PPHLN1, KCNN2, PLA2G4D, TFDP1, CLK2, PPP1R16B, BCLAF1, LRFN2, BRD3, NPR1, DNAH7, DGKI, CCNT1, DIP2C, ARHGAP32, TAF6, SMARCAL1, UBN2, KLC2, REXO2, HOXD9, FAM120C, TP53I3, SIMC1, STXBP5L, HNRNPA1, FRY, SREBF2, SH2B3, BPTF, GTF2IRD1, FMNL2, TCF3, RASSF10, MAP3K10, MAP3K5, KCNA4, CHIA, AFF3, KRT4, LMO7, LINGO2, CCL25, ARL6IP4, VPS39, FAM199X, CLASP1, TCF24, CEP68, FAM174B, PAPOLA, ERF, MTERF1, OLFM4, ICAM1, ARID4B, IL9R, KIF3B, ATXN2, CRTC2, CEP170, TMCC2, MAP4K4, REM2, RBM39, LRRFIP2, ZNF503, ZFC3H1, GAS1, ATN1, PITPNM2, B3GNT8, FCHO2, HNRNPA3, NPHP4, SRSF4, GYS1, GLCCI1, HNRNPR, MPND, TNIK, ONECUT1, OVOL2, FXR1, IGLL1, RBM15B, CELF1, EPHB6, PUM2, KMT2A, CDH23, E2F4, DDX46, KRT77, MEAK7, SEPHS2, LENG8, RBM27, RALGAPB, PRICKLE2, NET1, GIGYF1, ABCC10, MSS51, ILF3, ZBTB4, HDGFL2, TMEM40, ATP6V0C, TGM1, CRAMP1, PNISR, XPC, KCNMA1, TMEM209, ROBO3, FRYL, PIAS4, RHBDD1, POC5, CGNL1, FBXL12, MAGEA10, MYO10, MUC17, TMEM80, USP47, BLTP1, TENT4A, DAGLA, PRP4K, EIF4ENIF1, NCOA3, DHX30, SNRNP27, PKP2, RELN, DACH1, FAT1, LCOR, NUP58, RNPS1, OTUD7A, CCM2, UTRN, NUP214, KRT6A, ZRANB2, RSRC1, PDK1, CASC3, FOXC1, SCHIP1, JPH1, FAM186A, FIGN, NR4A1, SETD1B, HLX, LCE1A, ITPKB, TSPAN16, SORBS1, SCN9A, CPAP, CYS1, KRT1, PRRC2B, MOCS1, SEMA4G, KIAA0232, CXXC5, ERMP1, ZRSR2, PLA2G4A, MEIOSIN, CHRNA3, ORAI1, LRP5, NEUROG1, KLHL5, NAF1, SRPK3, DNAJB6, BCORL1, ANKRD17, HOMEZ, CCDC85A, PLEKHH2, SETD1A, DVL1, NBPF1, PLEKHA2, SFPQ, PRDM8, STAG1, CCDC185, SRSF6, VSIG10L, RUNX2, ERLIN2, ZNRF3, DUSP8, TERT, LZTS3, PHLPP2, CD24, INCENP, ADGRB2, TCF20, VPS35L, HAUS1, CDH16, YEATS2, LPA, ATP6V0B, PKHD1L1, KRT3, DES, VGLL2, SRSF5, ARHGEF26, SOX11, NFE2L1, KRT78, TOPAZ1, KRT14, LAPTM4A, CDH5, TERF2, RBMXL1, MRGPRD, LRP6, INPP5J, SRSF3, SRCAP, SRBD1, EGR1, AFF4, BRWD3, RPA1, KRT16, CACNA1I, ZFHX3, PLEKHN1, EMX1, HIRIP3, PIEZO2, ARHGEF17, MPRIP, TXNIP, PAIP1, KCNA6, FREM1, CDK17, SACK1F, C2orf78, MUC5B, HRH3, RSRP1, MUC12, PCNX1, RNF20, NUP153, FNDC3B, HNRNPA1L2, CCNL2, CCNT2, BICRA, ZC3H18, SALL2, RBMX, KRT5, MCUR1, PIAS1, NEDD4L, IQCJ-SCHIP1, SEC24B, CACNG4, DPEP3, NBEAL2, DDX3Y, RRAD, ASXL2, SH3BP5, KIF5C, MCM3AP, PPARGC1B, ARID2, DDX3X, PHRF1, HNRNPDL, NOL4L, TUB, EFNB3, ADM2, CAMTA2, THOC6, MBD5, GMPR2, HECTD4, TNFRSF21, ONECUT2, RSRC2, SNX16, FHDC1, ASTN1, MBTPS2, WDR47, REXO1, ZBTB49, KDM5A, HOXD4, ATXN7, SHANK1

Column: 41598_2017_5960_MOESM3_ESM.xlsx-Supplementary_Table_3-Unnamed_194
Caption: kinase substrates from PhosphoSitePlus6, we generated high, medium and low stringency consensus motifs for **3**  Supplementary Table 3
Genes (48): IGSF3, ZRSR2, DVL1, SRSF7, ROBO3, TOPORS, OLFM4, LRIF1, CTTNBP2NL, SRSF3, SHC2, DCLK1, HNRNPA0, RUSC2, PNISR, SRRM2, SFPQ, MTERF1, SON, ACIN1, ORAI1, RBM15, PLEC, TSC1, CLASRP, CASR, ENTREP3, GIGYF2, DSP, SRRM1, EIF4ENIF1, SPRY2, RSRC2, RBM26, EIF4E, CCNL1, APC, RBMY1B, MESP1, ASTN1, SRRM4, RBMY1C, SRSF6, SRSF2, FRMD4A, CCNT1, SRSF11, SCAF4

Column: 41598_2017_5960_MOESM3_ESM.xlsx-Supplementary_Table_3-Unnamed_195
Caption: kinase substrates from PhosphoSitePlus6, we generated high, medium and low stringency consensus motifs for **3**  Supplementary Table 3
Genes (98): FCHO1, DNAAF8, AP2M1, RETREG2, UTP25, SEC16B, FAHD1, SNPH, FAT4, RNF168, SI, FGD5, SYT16, AIM2, KRT12, ZNF709, DMD, NEO1, ADAMTS2, HDAC11, MMRN2, SREBF1, ENHO, SYT17, XYLT1, AP3S1, ZMIZ1, STXBP3, TMEM221, TMEM225, RPGR, SNX21, SLC4A7, ZNF740, TNPO1, KIAA1217, MTM1, MAP2K1, CNTNAP2, URB1, PIGQ, ARMC2, CD300C, RBM20, THSD7A, ASCL2, CCDC70, KBTBD11, C12orf56, PDPK1, ABCA2, ZHX1, PGLYRP2, VSTM2A, MED6, SP4, CD300A, CHERP, SLC22A3, SKIC3, SLC4A5, NME3, MAP2K2, FCGBP, ACSS3, NF1, PTPN23, FLNC, AMER1, PHF2, CDC42BPA, CECR2, SEMA4B, TNPO2, TRIM67, GPR148, RPL31, GALC, DLG4, EPHA2, CABIN1, PLEKHG1, VIM, BOD1L1, RNF150, AGPAT2, SIDT2, CREB5, MIDN, PITPNM2, EMC3, NOP9, EXOC3L4, ADNP, RIMS1, MAP3K13, TERT, SFXN4

Column: 41598_2017_5960_MOESM3_ESM.xlsx-Supplementary_Table_3-Unnamed_197
Caption: kinase substrates from PhosphoSitePlus6, we generated high, medium and low stringency consensus motifs for **3**  Supplementary Table 3
Genes (10): MUC19, MYL12A, CDC42BPA, MYL9, P2RX3, CDC42BPG, MYL12B, LIMK1, CDC42BPB, LIMK2

Column: 41598_2017_5960_MOESM3_ESM.xlsx-Supplementary_Table_3-Unnamed_198
Caption: kinase substrates from PhosphoSitePlus6, we generated high, medium and low stringency consensus motifs for **3**  Supplementary Table 3
Genes (17): ELMO2, CREB1, H3C15, SRSF4, H3-4, TLE2, H3-3A, ECHDC1, CREM, GIT2, TRIM28, H3-7, GSE1, ATF1, H3C1, RELA, H3-5

Column: 41598_2017_5960_MOESM3_ESM.xlsx-Supplementary_Table_3-Unnamed_199
Caption: kinase substrates from PhosphoSitePlus6, we generated high, medium and low stringency consensus motifs for **3**  Supplementary Table 3
Genes (10): RPS6KA4, H3-5, H3-7, RELA, H3-4, CREM, CREB1, H3-3A, H3C1, H3C15
